Paper: PMC10204220 (part 1 of 2)
Source: Rummagene, which extracts columns of genes from supplementary tables. Genes are given as human symbols even where the study used another organism, and not in the table's order.

Column: 40164_2023_407_MOESM22_ESM.csv--Unnamed_0
Caption: Supplementary Material 22: DEGs of Fibroblasts
Genes (638): PTH1R, RGS5, CYTIP, CCL21, CD36, SCRN1, CDKN2C, PSME2, HBB, HP1BP3, TNRC6B, NDUFB2, MACF1, LUM, SPRY2, NDUFAF3, SOCS1, VEGFA, MUSTN1, IFIT2, TM9SF3, GEM, CCN1, RERGL, PCSK7, BRI3, PTPRA, PDGFC, SH3BGRL3, GNG5, ZEB1, CD37, RGCC, SNRNP70, POLR2J, HLA-E, FRMD4A, APOE, KLF2, EIF3E, FLNA, HECTD1, KLHL23, FABP5, EIF3D, RPS27, TIMP1, CST3, BCAM, RAMP1, RBM17, TIPE3, RPS10, SLCO3A1, N4BP2L2, COL6A1, SRM, IL32, LRRC17, TMEM205, FBXL13, INPP4B, TBX3, ARL4C, RSL24D1, UXT, ZNF638, SORBS3, DNAJB4, WFDC1, CXCL12, TUBA1C, TGFBI, GJC1, PMEPA1, STOM, PERP, SEMA5A, DKK3, CCND1, TTYH1, SELENBP1, IFI27, JMJD1C, FN1, HSPA8, MKRN1, RPS29, DDX46, TWIST1, NDRG1, CXCL9, TMEM176A, ARL5B, ZFP36L2, KLF6, RNF152, S100A10, ADGRA2, PSMA7, G0S2, DES, HDGF, TIMP3, HRH2, MRPL20, HMGN2, HSP90B1, NFIA, CCL19, HNRNPA3, JUND, NDUFS8, U2SURP, RDH11, CTSH, CNTN4, CLSTN1, PLCB4, DLC1, BPTF, IGBP1, RPL36, PTMS, NR4A2, HUWE1, PDE4C, FAM241A, KAT6B, IFITM3, COL5A3, NOP53, STARD4, TOP1, ZC3HAV1, IRF1, GPX3, PGM5, MRPS6, SF3B6, TIA1, MLH3, MS4A1, SERPINF1, CCN2, RPL39, TMBIM4, ARIH1, WSB1, PPFIBP1, APOLD1, FGF7, ACTA2, SERINC3, ECE1, PKM, RPS21, CD44, KITLG, STEAP4, ENTPD1, EDIL3, TPPP3, PLCE1, CAST, COL3A1, ZRANB2, BST2, PKIG, ARL3, TXNDC15, RNF180, VSTM4, CHD3, IL7R, ZBTB38, STK17A, TRAT1, ANKRD29, CSRP1, NPNT, PLN, PKN2, RDH5, FMO2, DNAJC8, ITM2B, S100A9, GALNT16, SHOX2, GPM6B, MIF, NTRK2, ADAMTS1, RAC2, BIRC3, HLA-DRB1, TRMT112, GBP4, NBL1, CRIP2, GTF2I, USP9X, RAB4A, PTP4A3, PRSS23, CD9, ARFGAP3, AOPEP, FHL5, VCAM1, CD83, ASPN, AVPR1A, SENP6, IFI6, HSP90AB1, TCIM, CACNA1A, REXO2, MAT2A, RPL23A, PTPRC, SLIT3, HOXC9, ARLN, RPL14, CX3CL1, TNC, CDH6, NFAT5, C11orf96, BMP1, CDKN1A, TYMP, VMP1, RPS2, CSPG4, S100A4, BTF3, COL5A2, PCDH18, ANK2, SRSF11, CD69, DEK, HSPA6, DUSP1, CSRNP1, ARID5B, PCM1, DEPP1, RBP1, RGS7BP, NR4A3, C12orf75, CD46, CCL4, SREK1, PLXND1, STAT1, RPS26, PFN2, PRELP, NFKBIA, MCAM, IGFBP2, COMMD6, SPAG9, EGR1, COL1A1, IRF8, CHD9, CD74, CCL5, CCL2, SSR3, SELENOM, FRMD3, RBP5, MYH11, NFYB, UFC1, ISL1, MGST3, DDX17, DOCK8, CYBA, DYNLL1, AR, PSMA4, SPON2, TGM2, MTUS1, AKAP9, RPL11, LUC7L3, EIF3H, TINAGL1, EPAS1, H1-10, ACTG2, RPS3A, UTRN, LAMB2, CAV2, SERF2, ENTPD3, VEZF1, COL4A2, ATP2B4, S1PR3, ID4, COBLL1, RNASEH2C, SGCE, SKP1, STAG2, NGF, ITM2C, OLFML2B, NR2F1, SLFN11, BEX3, CPED1, MGP, NDRG2, TM4SF1, WASL, ZNF141, JAG1, THBD, JUNB, MSMB, PHACTR2, GTF2B, ID2, ADI1, SERPINI1, ATP5MC1, PDIA3, CALR, C1R, FZD7, SPRY1, PDLIM1, EPHA3, SH3KBP1, PLCB1, RPL10A, SSTR2, SEPHS2, DGKH, LSM3, CRIM1, ZBTB20, CFH, PHLDA1, MOCS2, ADGRL2, PDK4, S100A8, TMSB10, SNCG, CSNK1A1, EFNB2, ENAH, ART4, TMEM176B, MYADM, NFASC, TMED4, ADISSP, COL18A1, DDR2, MFAP4, PPIB, HNRNPR, SESN3, ACTR2, P4HB, CEP290, RPS28, TMEM208, SMCHD1, DNAJC10, ZNF37A, TOP2B, ARL6IP5, IFITM1, ISG15, GGT5, DCN, CTSB, SYNE1, HIGD1B, PRRX1, FOXC1, EPS8, ATP6V0C, RHOC, DST, REL, HOXC6, MPDZ, APCDD1, HMGB1, NUCLEOLIN, PBX1, HSPB2, TESC, ACADVL, MEOX2, FBLN1, COL12A1, ARHGAP1, AGPAT5, CD52, ATP1B3, GMDS, ARHGDIB, EMP1, PLAT, MSRB3, RPL29, PTN, RPL34, IER3, HOXA13, TAX1BP1, EBF2, ADGRF5, GADD45G, ADD3, LTBP1, TNFAIP3, SMAP2, CCN5, APOD, ATRX, FHL2, TJP1, FXYD5, INTS6, DCLK1, RANBP2, RGS1, GYPC, NFIL3, WWTR1, TGOLN2, PNN, FOXS1, SRGN, TLE1, HSBP1, STING1, CAMK2N1, GUCY1A1, SERPINB6, CAV1, GULP1, FAM13C, KRT10, PDE5A, IMPA2, IGFBP4, BAG2, GPR183, CLSTN2, TCF21, COPRS, NUCKS1, ARRDC3, DDIT4, PDGFRB, HES1, NRGN, NFIB, PPP1R10, ANXA11, PRKAR2B, MYC, HOXC10, RPL38, GAS6, FMO3, PFN1, NFIX, PHLDB1, NFKBIZ, MTHFD2, ELOB, EIF4A3, NREP, HOPX, HEYL, GASK1B, EFHD2, CCL4L2, IGFBP5, APLP2, RPL41, ENSA, PCBP2, BSG, SMARCC2, S100A6, CD48, FXYD6, ZNF503, APP, SOCS2, SRSF7, IGFBP7, OAF, MAP4, SLC67A1, ADAMTS4, PRP4K, ASH1L, NRN1, MDK, CXCR4, DNAJB9, IL6, KLK2, COX6A1, SEPTIN11, CD151, CNN1, PCP4, SNRK, CCDC3, ARF1, TLN1, RPS19, GBP1, ATF7IP, ABI2, HLA-DRA, HES4, LIMA1, SEPTIN4, RPS18, FAM204A, ATP6V1G1, NNMT, ZFP36L1, C5orf24, ANGPTL4, MEF2B, LTB, PSAP, LRP1, CLU, CD55, BAZ2B, RPL35A, CCL8, MT-CO1, KIAA0040, KANK2, ECH1, COX4I2, CYCS, MT1F, ACTG1, CCN3, YPEL5, PLXDC1, HNMT, FABP4, NIBAN1, RPL37A, SORBS2, MYL12A, SELENOW, GPRIN3, ITPR1, H2AJ, CALD1, BMPR2, RPL36A, ANXA1, GUCY1B1, SHPRH, CXCL2, KLK3, LMCD1, EIF4A1, RPL37, BGN, H1-0, RGS16, NABP1, FSTL1, RND3, HLA-DQB1, IER5, COL14A1, RRAD, FAM13A, SUCNR1, KCNJ8, SOCS3, NPB, PTEN, TTC3, OLFM2, PMAIP1, ARHGEF12, RPS15A, ZNF331, PPIC, UFM1, RASD1, MT-ND3, RPL10, TAGLN2, NAMPT, CTBP2, RPL17, CALU, CANX, LAPTM5, SRP14, SCN3A, SYNE2, GOLGA4, SPARC, MEIS2, BBX, TRIP11, HBA2, HOXA10, KRT18, LTBP4

Column: 40164_2023_407_MOESM14_ESM.csv--Unnamed_0
Caption: Supplementary Material 14: DEGs of luminal cells between primary lesion and LNM
Genes (2374): DHPS, IK, CRIP1, RHOC, PABPC1, DUSP22, NECAB3, GRAMD1A, NDUFA3, GOSR1, SH3BGRL, NOM1, HINT2, ARG2, SNRPG, MTREX, UBE2I, KDM3A, ARFGAP3, RPS21, TMEM154, FOLH1, ISCU, GET3, GNPTG, ADIRF, SF3B6, TFG, CCDC186, AZIN1, PTBP1, RPS19BP1, SUDS3, ANXA3, NBDY, STOML2, NPRL3, MSMB, RANBP1, CYBC1, TRIM59, CDC42EP5, CTSH, TCF7, FASN, COPS9, POR, ODC1, HAUS3, MTDH, RPS29, ATAD3C, COA5, PAICS, EIF4A2, NDUFB6, LSM7, PPP4C, DAD1, ATP5MF, MEF2C, MRPL15, TNFRSF17, PSMA4, MRPS18B, KRT18, NAA10, ATP5F1D, POLR2I, PLIN3, ATP1A1, BBX, ABHD11, MT-ND4, HPS1, TMCO1, CYBA, SNU13, SLC25A6, CYB5R4, ALDH9A1, GADD45GIP1, SAT2, BST2, RAB30, PAPOLA, YPEL5, FAU, RPL23A, ACADVL, SNRPC, VAMP2, GDI2, RPL17, RBM8A, ANAPC11, ACTR10, METTL5, CCL13, MYL9, ECI1, KLK3, ZFAND1, ORAI1, CCT5, SCYL3, C1QTNF4, NTMT1, BET1, NT5DC2, DCUN1D5, SECISBP2, SRP9, PPP5C, CR1, PXK, HDLBP, CMC2, NPDC1, SEPHS2, CIAO2B, HEBP2, SMCO4, CWC15, H2AZ1, RER1, NR3C1, MVP, PSMB3, PTGES2, IFNAR2, SORD, CCL19, HSD17B4, PTEN, DYNC1LI2, ALCAM, C11orf58, TCEAL3, PSMA6, C12orf43, TATDN1, RAB2A, GOLPH3, CXXC1, PHPT1, POLR3GL, SPINT2, POLE3, DCAF7, PIM3, NME1, ALDH2, UXT, NAP1L4, HNRNPDL, GNG7, RACK1, GTPBP6, BIN3, SEC61B, MEAF6, GGA3, MRPL17, CHMP4B, DDAH1, MARCHF5, HSPA9, ZFYVE21, PSMC2, ATP6V0D1, GTF2E2, FAM163B, C6orf52, ATP5ME, SEC63, DPM3, COMT, SPDEF, OGA, OSTC, CLSTN1, PTOV1, MRPS25, AKAP9, IRAK1, NDUFS2, DEK, FAM120AOS, HLA-DPB1, ITPA, KPNB1, UBXN1, BAG6, KDELR2, GLS, ZNF207, DAZAP1, HLA-DQB1, CSGALNACT2, TMEM141, MRPS21, COQ4, UBE2V1, ACSL1, AP3D1, ALOX15B, SLC35B4, DCXR, HOPX, FKBP4, IL1B, DYRK4, LARP7, GMFG, FADD, HLA-B, STMP1, CBX3, C1D, NIFK, MRPS14, SCAND1, BLOC1S4, TRAPPC1, SBDS, CRACR2B, EIF3D, RPL23, HAT1, TNIP1, REXO2, ERC1, ESD, B2M, OAT, MYLIP, RPL7A, RABL6, MMAB, DHX29, RPS6, XRCC5, SEC11A, STAU2, NOP10, MOB1A, TMSB4X, MZT2A, PPP1CA, TCIRG1, VPS51, FYRD1, PFDN4, CCS, NIT2, ELMOD2, RAB7A, MYL12B, KRT10, SNRPE, CEP97, SLTM, DRG2, GUCY1A1, TIMCC, UGCG, CSNK1A1, YBX3, NFIX, PPM1A, OAF, SELENOS, ADI1, NDFIP1, HAUS8, DNPEP, CCDC66, MGST3, EXOC1, TCEA3, DPY30, BNIP3L, PAIP2, BUB3, PTPRC, MRPL22, MORF4L1, AMD1, FUS, TTC3, TNFAIP3, MTIF3, UQCR10, H1-2, KLF6, ZKSCAN1, PRRC1, CHCHD10, TKT, CDIPT, LRRC26, RANBP2, BIRC2, RPS26, FGGY, PSMB6, PKN1, GOLM1, S100A8, RHOQ, SLC35E1, HDGF, BSG, EPHX2, ACAT2, ARHGDIB, RHEB, SMS, EIF3L, RPL31, CD47, MRPL14, NOP58, RAB27B, RAB1A, KLK4, ISCA2, ATRX, NARS1, EPCAM, EID1, TM9SF2, RPS27A, PPP1R35, ST13, EVL, ZNF766, RBIS, ADIPOR2, MAF1, LMNA, GPI, UGDH, CAT, TEX264, HSF2, COPS6, DCTN2, NAMPT, SNRPA, HMGN3, CEBPB, NDUFC1, SDHAF2, SPINK1, ACLY, EEF1D, PDAP1, AP3M2, CERS4, METTL23, SNRNP200, DDX52, CD83, CPNE2, ACY1, ACAT1, DDX6, MYLK, BOD1L1, COLEC12, RPS17, CSRP2, NPB, NDUFA6, TRIM44, C9orf152, AREG, PSME2, BASP1, SMIM10L1, JTB, AKR1A1, ASB8, NAB1, OGFRL1, CHCHD2, CD6, RAB34, BRI3, TMEM123, SF3B4, CCNI, GBP2, KLK2, TOB1, MALT1, HPS5, FAM162A, TMBIM4, HOXC8, MLLT1, CPEB4, RPL29, NUDT8, ID3, GLUD1, MAP2K2, DYNLRB1, DDX24, GYPC, B3GALT4, PSMD7, TIMM10, TMEM263, EIF3F, MIPEP, CREB3L4, SRGN, PUSL1, FAM50A, PSMD6, ABHD17A, SDHAF3, STRAP, MRPL23, UBE2D3, CD2BP2, SEPTIN2, UBE2S, SNX10, ALDH1A3, ANP32A, AHNAK, DNAJA1, NDUFAB1, POMP, POLDIP2, RTN4, UGP2, PYGB, PGPEP1, CLPP, ZNF358, SETX, APIP, SNAP29, UQCRQ, DUT, RUFY3, NKAP, SSR2, PAM16, MZT2B, TMED4, SYTL1, LTB, SNX15, H2AC6, GRN, SAT1, PSMB2, STT3A, SMC3, TMEM54, IFITM3, NBEAL1, HELQ, CORO1B, FOXRED1, RPL19, VDAC3, RPS8, ALG14, SLC25A36, UQCR11, SNRNP25, MT-ND4L, TIMM13, SELENOP, TAGAP, NDUFB8, PSMF1, SURF2, ARRDC1, NAA38, BEX1, TXN2, STAP2, MICOS13, EEF2, AKAP13, KTI12, TPD52, TMEM143, ATP5PF, RBCK1, BCLAF1, FGF13, SURF1, ACCS, RPL5, MEA1, TPT1, RPL7, TMEM129, CCDC163, DRC9, SCCPDH, PRKDC, DYNC1I2, ISG15, RGS3, NUDT2, TCEAL4, RBM47, IFI27L2, MYG1, IFFO2, CD9, ZFP90, FLYWCH2, TMEM219, PTPA, JCHAIN, MACROH2A1, MRPS23, CAPNS1, TMF1, TPPP3, FARP1, GRK2, RNPS1, ZBTB16, RWDD1, RFK, HIGD1A, DDX3Y, SELENOT, COA8, PYCR2, NDUFB4, GNL3, WNK1, NHERF1, UQCRC2, COA4, COPB2, TSR3, LPP, SYT11, XRCC6, UTP18, POLR2J, GGPS1, CAND2, RPL4, ENKD1, EPSTI1, MPC1, NCR1, GHITM, NOP56, COX6B1, COASY, ZNF428, CACYBP, TIMP1, CCT4, TAX1BP1, CKAP4, CTDNEP1, SEC61A1, ARMCX3, SYK, MT-CO3, TRADD, RAB27A, PYURF, CSTF2T, MT-ND2, EIF5A, TMEM70, NELFB, CISD3, RPS28, NAP1L1, UBE2R2, CREM, SUCLA2, ASRGL1, ST6GALNAC4, METAP2, PGAP4, FKBP3, GCAT, TIMMDC1, DKC1, AMOTL1, COPB1, SRP14, HSPA5, CAB39L, TERF2IP, MRPL34, SET, SELENOH, SNRPN, MYDGF, TOP1, PSMB8, LSM5, PRRC2C, TRAPPC3, ZNF668, MICAL1, HNRNPA2B1, RPL35, PCYT2, PDPK1, DNAJB2, ZNF32, UBXN6, NENF, EDRF1, IER3IP1, AGTPBP1, KXD1, PGAM1, B4GALT3, VPS29, EIF1AY, PPA2, PSMD8, TRMT6, NDUFA10, COA6, NDUFA1, TOMM7, DDT, GFPT2, NDUFA13, COX5B, FBXO4, SNCG, GGCT, SUMO1, DDB1, COMMD6, SETDB2, TSLIG1, TPM3, CLYBL, SPATC1L, TRAPPC4, NAA50, CSRP1, GNL2, ARHGAP6, PSMB9, CLDN3, TMEM238, PMVK, HSPB1, PLEKHJ1, CRTC3, SH3YL1, APLP2, CCDC167, CCDC124, SNRPB, PAPOLG, PAK1IP1, JPT2, SLPI, SCP2, DBI, RTF2, RNH1, PPIL1, PMPCB, ILK, TM4SF1, CHPT1, ARCN1, DNAJA2, STUB1, TMEM184B, SSBP1, POLR2L, BAZ1A, RBMX, EIF4G1, MACROD1, URI1, G3BP2, WDR74, COPA, FOXK2, RPAP3, SDHB, KMT5A, FAM111A, PFDN6, STX10, EIF1, SELENOF, RPL18, RPS15, MT1F, PEPD, NME4, CRLS1, KLF13, SMCHD1, MGLL, EMC4, MFF, FMC1, EEF1G, SLC7A5, UBE2E2, PSMA1, ANXA1, METRN, CSNK2B, CAPRIN1, SRP54, CCNG2, PSMB1, RPL15, PLPP1, STIP1, DNAJC4, MEI1, AHCY, HSPH1, APH1A, RPL22L1, TMEM256, FNTB, TGFBI, UFSP1, MDK, MTHFS, KIF22, ATP5MJ, ECI2, PAXX, NUPR1, KRT8, CIAO2A, PJA2, RPL9, YPEL3, USF2, UBXN4, COPS5, BACE2, DHCR24, OVCA2, EIF4E, RLN1, GATA2, TRIP12, NDUFB1, MCCC2, CDC42, SLC39A7, MCPH1, ERG28, PPP3CB, CBX5, GRSF1, TRMT11, NME7, TRIR, ANXA7, TSTD1, IRX3, OLA1, ELOC, HBA2, NELFCD, ANAPC5, TOMM40, TMEM126B, ZNHIT2, CMAS, IGFBP2, MMADHC, CD81, GTF2I, MRPL11, PDLIM5, NASP, RPS4Y1, XRN2, CMC1, EDF1, RPL26L1, ALG3, PPP3CA, ABI1, FAM177A1, NUCKS1, SEC22B, PCNP, LRRFIP1, RAB11B, GLO1, PDZD11, CD82, ZNHIT3, CLDND1, MIA3, RPS3A, NCOA4, PEX2, ATG4C, SLC45A3, HADH, C6orf62, PPIB, TSPAN31, RABEP2, CDC73, UBE2Z, PNOC, ISG20, LPAR6, NDUFS5, RAB4A, CAPZB, RCAN3, TMED3, PCBP1, FAH, SND1, U2AF1L4, SRSF1, PLEKHG1, TWF2, NQO2, SLC25A33, PARK7, PLP2, MRFAP1, PDCD5, IDH1, RBBP4, ABRAXAS1, NOC2L, MRPL43, DAZAP2, COX7A2, NFIC, TSEN34, NDUFS8, SH3GLB1, CALM1, CRIP2, FYB1, CD14, NAXE, HNRNPA1, LPCAT3, NUDT16L1, EIF4A3, CLU, C7, FAAP20, ETFA, NDUFB3, MRPL13, TGM2, CCDC122, NMT1, IVD, DYNC2I1, C22orf39, PCMTD1, MRPL33, RTF1, TOMM5, NDUFV2, CALM2, TAOK3, SYNCRIP, NDUFA8, MRPS35, BEX3, AAMP, PGK1, NDUFB10, ERH, ABCD2, GLUL, HLA-E, BCAS2, POP7, MTX2, VSIG10, AGR2, GBP4, CFL1, ALDH6A1, TXN, SETD7, EAPP, GLTP, IFRD2, TWIST1, NEURL1, PSMC1, RSU1, POLR2F, TXNL4A, ARF4, HSD17B10, MT1E, TSLIG3B, GCSH, CCDC107, RPL34, HSPA1A, FBL, FBXW5, ALKBH5, HIGD2A, CAMTA1, UBC, ARL1, CALD1, PCBP2, RAP1A, PPCS, GFM1, PTPN11, PYCR1, MTX1, UBA5, LAMTOR3, CETN3, CTSD, CIRSR, MAL2, EI24, TRAPPC2L, CNBP, SPPL2A, EIF2S1, LEPROTL1, RBM42, C1QBP, ACTG1, CD79A, EMG1, SIVA1, TUBA4A, UQCRC1, ZRANB2, CTTN, PRDX6, ELOVL5, HSPA4, S100A4, PGRMC1, HES4, TACSTD2, NDUFA2, REX1BD, MDH2, DSEL, TRAP1, ECSIT, SRM, TRPM7, LETMD1, TMEM50A, ROR2, ZNF524, FBXO25, BAD, MMP11, MCRIP2, MS4A1, PGM3, CCNH, GCC2, NIBAN2, NOL7, NME2, SHOX2, RPL11, TLE5, SLC38A10, RPL32, CCDC50, ATP5PD, GTF2B, ALG5, RPL10A, NDUFV3, C9orf78, PLGRKT, CALR, CYCS, NXPE3, USP47, NDRG1, HSPD1, MAP1LC3A, METTL18, ARID4B, CSTB, DENR, ATP2C1, RNF19B, SELENOK, DDAH2, PRR22, CTSS, RO60, MRPL38, STEAP2, NAGK, TC2N, ZNF736, PFDN2, SKP1, EIF6, FLOT2, MGST2, F12, BAIAP2, GFPT1, CANX, TSSC4, IFT25, HSPE1, GSR, PRKAR1A, DNAJB1, RAB1B, SSR4, DAP3, UPF3A, ACP1, ARPC5L, PAQR6, LAPTM4A, VAMP8, CORO1A, CD52, FHL3, FUNDC2, MIF, GRAMD2B, WDR13, NSA2, RBM25, ITM2B, IDH2, FAM227B, YWHAQ, EIF5, RASGRP2, CDK5RAP3, GPX4, PERP, DDX5, DHRS7, HYI, SMOX, PRDX5, PPP2R2A, NDUFA12, FOSB, CD84, TALDO1, PHF20, GSN, USO1, PSME1, CTNND1, MCL1, H3-3B, CDV3, IAH1, CYSTM1, RYBP, NR1H2, SYF2, OXLD1, ZNF652, NINJ2, WDR45B, SF3B2, RPL13A, LCK, SLC7A1, CHD6, MZB1, VIM, STK11, SPAG16, ZNHIT1, PDK4, NPY, ARHGDIA, TYMP, ZNF593, VGLL4, SF1, MRPL54, WTAP, OAZ2, DNAJB6, KCMF1, RPS16, PET100, NMRAL1, GDF15, HSP90AA1, NDUFB9, CCDC25, NDUFC2, MYL5, PEBP1, PQBP1, TAS1R3, SLC25A5, TMED10, PDE8A, ATP6V0E1, ZSWIM8, C18orf32, EIF2AK2, FEZ2, IFT57, PSMD14, ISOC2, S100A9, SMIM26, NNMT, WASF2, MRPL41, PIH1D1, ATOX1, SFR1, ARL3, NUDT16, UTP23, EIF4EBP1, EGR3, POP5, ENO1, DYNLT1, LRRC75A, CDYL, MDP1, NELFE, RPS27L, ACTR3, RPL18A, MPC2, AP3S2, PLA2G2A, CNN2, ATP5F1A, TMEM14C, MTCH1, SYPL1, MAP4K4, NPM1, BTF3, RSL24D1, CUX1, NCAPD3, ANKRD65, AKT1, SRI, NDUFB7, SNX1, CASP4, NAA20, UQCC5, SON, BRD7, PDCD10, ADD1, PCBP3, GRINA, CIRBP, SCOC, PLEKHO1, SH3BP1, MRPL36, POLR3D, LGALS1, BAX, MBD2, EIF4E2, NEDD4L, AK3, DDX3X, MACROH2A2, SSR3, RPL24, PDCD6, ARLN, PDCD7, AP2S1, PLEKHA3, PRXL2A, RBM14, U2SURP, TMEM106C, DPYSL2, MPLKIP, MRPL50, SRRM2, H2AJ, DDIT4, ITGA6, ZFP36, SPOP, QSOX1, RPL36, ATP5MK, CHP1, DPM2, RPL41, TRAPPC6A, RRAGA, TIMM9, NT5C, RAB21, PTPN13, SNX2, WBP2, CHCHD1, H3-3A, IDH3G, UBE2B, SUCLG2, TMEM245, SYNJ2BP, MESP1, POLR2B, HOMER2, ACADM, PIN1, RPL27, NFYB, LONP2, DDX18, ACTB, IFT22, RPSA, MRPL55, BARD1, HSPA8, PHC3, ALKBH7, SLC25A3, COXFA4, SMARCA4, CEP15, TXNIP, FOXA1, NKX3-1, ACTR2, SRSF9, MT2A, ECH1, ATP5MC2, ERI3, DHX40, CLDN4, ABCE1, UBE2V2, RPS6KB2, BANF1, PM20D2, ADA2, ACP3, POLD4, PLSCR1, SMIM7, TMED2, CDK2AP2, FOS, RPL14, DECR1, ITM2C, STMN1, HNRNPF, CUL3, RNF11, TAF7, USP39, AP1S1, CCDC12, LIPT2, MLEC, MRPL42, CEBPZOS, MT-ND3, TMEM175, NDUFS3, GOLGA4, FAM107B, YBEY, PKIA, CENPX, ENAH, POLR2K, G6PC3, ALDH3A2, MRPS15, PRPF40A, CHMP2A, GAR1, MAP7D1, RERE, RAB10, ARL5A, HNRNPR, RBP1, KRT19, ARPC1A, NOSIP, RAD21, ARFGEF3, BTG2, PKM, ACOT7, HADHB, ARMC10, PSMB5, RAB9A, PGLS, SGSM3, TAGLN, POLE4, CD2, SMIM19, ACAD8, FNBP1L, THUMPD1, EHF, CDK2AP1, GATA3, MCMBP, APOBEC3C, KLF4, SARNP, UBE3A, PFKL, KRCC1, SEC11C, ADRM1, NHERF2, HADHA, TFPT, JUNB, HBB, MTHFD2L, RNF217, SOCS1, BTG1, RBBP7, TEN1, RSRC2, CHMP3, VASP, TMEM147, ZFP62, CSNK2A1, NABP2, C1orf116, PDHA1, SMIM20, CFAP68, P4HB, ENY2, YIPF3, NDUFS6, ARID5B, SERPINB6, CD44, MYC, GTF3A, KIF9, EIF2S2, LAMTOR4, CYFIP1, HPRT1, EMC6, EIPR1, CARHSP1, PPIG, SUMO2, GNAQ, ATP6V0C, SOD1, MKNK2, MAZ, ETFB, CSTA, NSMCE4A, CDC27, FBH1, TOMM20, ATP6V1E1, POLR1H, MYL12A, ZG16B, CTDSP1, CRAT, FBXO9, GGCX, FBP1, LCP1, RBM39, ARPC3, VDAC2, AIP, MORN2, MFNG, TLK1, RPL28, TUT7, GATD1, XBP1, CAPZA1, HNRNPA3, DYNLL2, NME3, POLR2H, PTRHD1, COMMD7, HSF1, DHX30, REEP5, GON4L, UBB, ADARB1, ICAM3, MRPS5, RNF7, MORF4L2, DTD1, DDX46, MYL6, PSAP, UBXN11, IMP3, MRPL27, CYC1, TES, STARD10, RNF187, EHBP1, TOMM22, BTBD6, CDC123, DCTPP1, TMED5, ARL2, RPL10, REPS2, MRPL3, SIMC1, RGS1, PRPF19, RBPJ, RFT1, ELF3, MYO6, EIF3I, STXBP2, HSPA1B, CDC26, CD37, STX6, GABARAP, NDUFAF8, SUMO3, RAB11A, SNRPF, MLPH, AZGP1, NUP37, EIF1AX, HRAS, S100A6, IFNGR1, SAMHD1, ANXA6, TTL, BRD3, RAC1, VAMP3, CLTA, IMPDH2, PTGR1, PPIA, CCT2, FBXO6, RPL27A, CCT8, MAPK13, ROMO1, SNF8, AIMP1, GYG1, CCDC57, HLA-A, CTNNB1, PTP4A2, BNIP3, PDCD4, RPL22, LARS1, ANKRD11, UQCRH, UBE2M, CHCHD5, GNAI3, VTI1B, ANAPC13, CDK4, POLD2, PDCD2, PPM1G, ZNF664, KLHDC2, MAGOH, PDLIM4, ATP5PO, FHL1, FTL, ATP5MG, ERP29, MPV17, INTS5, LSR, PA2G4, CDC42SE1, PPP2R5B, CFAP298, RNASEK, CD74, SRSF5, ADH5, FAM32A, RBM3, TADA3, GALNS, ITGB1, PFN2, GTF2H5, KLF2, NFIB, PDXK, MRPL4, GSTO1, FAM120A, CHMP5, MARCKSL1, HNRNPH3, PDLIM3, GSTZ1, GRPEL1, ATP5MC3, INMT, TECR, IER2, ERICH1, CDC5L, MRPL57, HNRNPC, IL4I1, FAM133B, MTPN, CCDC28B, CD151, YWHAE, CTNNBIP1, DNAJB4, DTNBP1, SDHD, NDUFS7, JAGN1, PNRC2, SSRP1, THYN1, SLC39A1, PTGES3, TIMM17B, HDDC2, CCDC85B, NPR3, UBXN7, SERGEF, H1-0, SUCLG1, GAMT, CAMK2D, APRT, SPON2, MCRIP1, HEBP1, HLA-DQA1, CNOT7, UBE2L6, ATPAF1, STEAP1, ENDOG, FSCN1, SSBP3, MT-ND1, TBCA, DDOST, SH3GLB2, SEPTIN11, TMED9, LAGE3, CLSTN3, ILF2, TPSB2, METTL21A, UBE2H, NDUFB2, BTN3A2, MYCBP, GSTP1, RPP25L, MPG, RIOX2, HMGN1, RALBP1, HSP90B1, SMARCA5, SSB, PLEKHA8, TUBB, YWHAH, SNRPD1, CBFA2T2, ANKS3, RDH11, ELAVL1, BEX2, HNRNPH2, GABARAPL2, CIB1, EIF3K, SELENON, POLR2E, DUS1L, MTLN, CSNK1E, CAMLG, SRRM1, RNF10, RPL8, CHMP4A, DCAF8, NUCLEOLIN, PFDN1, TMEM101, SCAF11, ARPC4, MB, LUC7L3, CYTH1, VPS28, RALY, RTCB, HOXB13, DOCK11, KATNBL1, NEURL1B, MRPS2, POLR2C, ERGIC3, ADAR, TMPRSS2, EIF2AK1, CD320, A2M, EFHD2, MDH1, SETDB1, PALS1, PSMD3, ATG4B, PHF14, ARPC2, GID8, SMDT1, MICOS10, SF3B5, DEF6, CCT3, MT1G, FDCSP, BEX4, PFN1, FOXP1, INTS11, TRNT1, SYAP1, CAPZA2, XAB2, LSM1, CMPK1, EIF3M, ZBED11, NDUFA11, PIK3CD, WDR1, MGA, SSU72, HSP90AB1, ENOPH1, AMACR, LRRC59, LTAP1, FXYD3, NDUFA7, RAB3D, ZFY, COX8A, SPMIP4, NDUFAF3, VPS25, COX7A1, AP1M2, FOSL2, EIF4B, SPAG7, ACACA, REPIN1, KTN1, ATPAF2, PRPF6, SUPT16H, ZNF22, ANKRD44, RPS24, TAGLN2, MYCBP2, THOC2, EIF1B, POLR2G, GLRX2, PAGR1, MPST, UBE2N, AFAP1L2, KCTD20, PDCL3, COX7C, ATP6V1G1, VDAC1, EIF2S3, TRIAP1, RPS20, UHMK1, ZNF154, NUDT4, BABAM1, FAM89B, MT-ATP6, SNX17, ERCC2, HINT1, USP14, ATP5F1B, SDCCAG8, MGAT2, HMGB2, H1-10, UBE2L3, EEF1A2, CCL21, SAR1B, LAMP2, BRK1, COMMD4, PKIB, FDX1, SKIC8, MITD1, C8orf82, HSD17B8, ZMAT2, MCTS1, DCAF13, SDHC, EZR, BZW1, METTL26, IRF3, ZNF511, SMIM8, PSMG2, APBA2, DNAJC21, PSMA7, JUP, SEC61G, LSM8, ELOF1, PLAAT3, RAB13, SEC31A, S100A13, SSPN, LYRM1, CFHR1, RPAIN, POLR1D, SIL1, PDXDC1, TM7SF2, G3BP1, COX17, UQCRFS1, PSMB7, WDR83OS, PTGFR, ZNRF2, CCL5, ANKRD12, MOB4, TPR, UBE2E1, DRAP1, HERPUD1, SUPT7L, ABHD17C, DDX21, NT5C2, MAPRE1, DNAJC7, SURF6, SCYL2, NUBP2, NONO, RBM18, HNRNPA1L3, UBE2F, SDE2, EEF1E1, PARP1, ATP6V0E2, PCMT1, DDX39B, LSM3, PIGP, TAF1D, TMBIM6, TIPIN, HNRNPM, ADSL, AR, IFI35, LYPLAL1, ICA1, SNX3, RPS5, SCFD1, ATP5F1C, TPM4, LSM14A, TUBA1C, SLC27A5, TM9SF3, RAMP1, N4BP2L2, TFF3, COPZ1, SNRPD3, MTERF4, USP7, KIAA1143, EIF3G, IGBP1, MGMT, THUMPD3, CMSS1, C16orf86, SLC25A11, RPS13, COBLL1, PSMD9, AKR1B1, AHCYL1, JUN, ANXA11, HAX1, FBXO21, HCFC1R1, TNFSF10, SART3, GNG4, RAC3, RAD23A, RAB29, PDHB, CFAP97, CUTA, GNG10, MAT2B, FLOT1, SSH3, RABAC1, FUOM, SMIM29, TMEM125, CCL4, ZSWIM7, MRPS28, CNTNAP1, MTMR2, GTF3C6, PSMA2, MT1M, S100A11, HLA-DRA, MRPS16, CFAP36, UBTF, DDX49, RTRAF, UBE2K, RNF5, TMEM160, PCBP4, ATP6V1D, DAPP1, HLA-F, TMA7, PRKCSH, CAPN7, MRPL24, CAPN1, KIAA0408, ARHGAP15, NDUFB5, POLR1E, IDH3B, FDFT1, ATP5MC1, GMIP, NR2F6, TMSB10, LYPLA1, TMEM134, PRDX3, RPL36A, MAOA, PFDN5, PRDX2, ELOB, SNRPB2, COX14, SNAPIN, TEX22, SFT2D1, ZBTB10, ERMARD, TSC22D1, DLD, AIDA, CYB5A, NOP53, NGRN, TCEAL8, SLBP, MMP24OS, DDX17, RPS2, B3GNT9, BCKDHB, TRIM28, CUEDC2, RAP2B, FIBP, KLHL5, FXR1, RBMX2, SRSF6, MRPL20, UBE3D, LSM10, DBNL, CAMK2N1, FBXO8, SRARP, DHDDS, SOX4, ALDH1A1, CHST15, FAM204A, ATF4, PHF3, ARF5, TMEM230, YIF1A, TXNDC17, MAP3K13, SLC2A4RG, EMD, H2AZ2, COX6A1, TSPO, CHLSN, PBRM1, KIAA2013, LUC7L2, EIF5B, FGF7, SLC2A3, MOB3C, UBALD2, GSPT1, TMEM59, RPL39, PPA1, ICAM4, SYNGR2, RPL26, CD99, SMIM30, RAN, PDGFD, PPDPF, NUDCD2, GLRX5, PSMD11, VEGFB, SMAP2, CHD8, HDAC1, AKR7A2, TUBB4B, MKRN1, TSG101, AK2, SLFN5, TBCB, MICU2, POLR1F, MAD1L1, PDLIM1, MRPL40, KIF5B, SQSTM1, ASAP1, CDC34, CLTC, PSMC6, MRPL16, BTAF1, PSMD13, SNX6, STK16, MRPL51, RPS9, ATP6V0B, RAB3B, APEH, ILF3, RNASEH2C, UBA1, HNRNPH1, BCL2A1, RAB8A, COPE, SRSF7, CLIC1, PDIA5, SAP30BP, IFI6, LRRFIP2, LAMTOR1, TMA16, FLI1, ARF1, PPP2R5C, TCF25, BUD23, HMGN2, AP3S1, PTMS, PRMT1, EXOSC7, PSMD12, DSTN, CALM3, STAT3, THRAP3, UQCRB, CD24, AGTRAP, TPI1, ARHGEF26, MT-CO2, AQP1, CCDC90B, PAIP1, SELENOW, MRPS7, EWSR1, FAM3B, LDHB, DCTN3, PMEPA1, CDIP1, TOMM6, SLC25A1, CNDP2, NT5C3B, GPSM3, SRSF10, NUDC, IL1R1, KRR1, MEF2B, XPNPEP1, HPGD, FILIP1L, CRIPT, SNRPD2, MBD4, TADA2B, RPLP0, KDELR1, TMEM167A, PASK, MAP9, SRP19, SMIM14, PSMD1, UQCC3, UFC1, RSL1D1, HIF1A, KIAA1191, TCEAL9, HNRNPA0, VPS35, CD69, CKB, IGFBP7, SPCS2, HLA-DPA1, CCNG1, LDHA, FNTA, APOL3, GNB2, AEBP1, CNIH1, RSF1, TRAPPC5, MXD4, GLOD4, TCP1, CBLL1, RRAGC, FAM76A, COPG1, PSMB10, MAPK9, MT1X, DGCR6L, CLPTM1, OCIAD2, RPS25, MANF, TUBA1B, MSRB1, LSM4, MBNL2, LACTB, RAB25, RPL12, LIMS2, VPS26A, THOC7, HIBADH, SEPTIN7, KLK1, TMEM258, LMAN2, VPS9D1, BORCS7, PRPF31, AURKAIP1, UBE2A, ZNF706, PDIA4, MRPL45, PARM1, SPARCL1, PYM1, RPL3, PPP1R14B, CCND2, MIMS2, EIF2A, DERA, CD2AP, PYGO1, KGD4, RPL13, ARL6IP5, FABP5, GAPDH, DUSP5, SEC13, CENPQ, CPNE3, IFT20, GSE1, GNG5, CCND1, SEPTIN1, EEF1A1, MED11, CARM1, NHP2, TRPM4, APEX1, RPP21, CCDC106, PRAC1, SUPT4H1, SAP18, PITHD1, C1orf122, CIAO1, CLDN7, SAP30, QPCT, ATP5PB, PMF1, MPHOSPH8, NAA60, EIF3B, LAPTM5, TREML1, FXYD2, SPIB, GADD45G, MAP1LC3B, RAP1B, MRPL28, GNPDA1, FDPS, LSM2, PLA2G12A, PRELID1, CCR2, STARD3NL, ARFIP2, EIF4EBP3, DMAC1, RPL6, TUT4, MGP, MRPS34, RFC1, UQCC2, HLA-DOA, PHB1, LRPPRC, EVA1B, RPS18, P2RX5, PODXL2, RNASET2, RASSF1, BIRC3, PIN4, SERP1, SEL1L, IP6K2, ZFTRAF1, PTGDS, SDCBP, PLAAT4, SFN, SELENOM, MRPL18, TMEM205, ASAH1, RRAS, ANKFY1, CCT6A, ATP6V1C1, GNAI2, SRP72, BFAR, CTSB, DNAJC19, RPLP2, HLA-DRB1, ATP6V1F, ARPC5, TBX3, GUK1, NR4A2, H2AC25, PNKD, CYRIB, MED10, PTS, YY1, WIPI2, TNFRSF12A, MGST1, CMTM8, CALU, GFUS, PTP4A3, LIMS1, GRHPR, CHMP2B, RRM1, ANXA2, TIPRL, RPL30, DAP, KRTCAP2, UFD1, YAF2, ABL1, FTO, EBNA1BP2, RPL37A, SCNM1, UBL5, PKP3, RPA3, BHLHE40, ATP5F1E, HSD17B6, TTC7B, BTF3L4, ZFAND6, VCP, HLA-C, ACAA1, MIEN1, TSPAN1, SRSF8, ATP5IF1, CAB39, PPP2CA, UROD, NXT2, TARS1, LOXL4, LARP1

Column: 40164_2023_407_MOESM19_ESM.csv--Unnamed_0
Caption: Supplementary Material 19: DEGs of Treg cells
Genes (760): ITGAL, SREBF2, TC2N, MAX, H3-3B, EEF2, CD3G, SRSF5, KPNA3, AMD1, RPL21, WSB1, TNFSF14, ELMO1, TSC22D1, FKBP5, UCP2, CLIC1, HLA-DRB1, H4C3, HSP90AB1, VIM, PNISR, LAYN, HIVEP2, PGAM1, CCR7, REST, PPP1R12A, SH3BGRL3, GCNT4, SEC61B, C16orf54, MT-ND4, YBX1, PHACTR2, RANBP2, VOPP1, DUSP4, RGS1, TRAT1, P2RY8, PEBP1, KRAS, NABP1, COTL1, RPL18, FANK1, EFHD2, RPS27, DGKZ, HSPA6, ACAP1, CASP1, AHSA1, BCL11B, HMCES, TIMP1, LIMS1, RPL3, ARPC1A, EPB41, GBP2, RPS10, LAT, MED29, DNAJB14, DSTN, TPD52, GZMA, MYADM, KAT6A, RACK1, CASD1, PKM, CRIP1, BTG2, CXCL13, JMY, NIN, PLAAT3, POLR2F, TNFAIP3, STAT5B, EVL, RPL10A, GZMK, CD3E, TYMP, MSMB, SELL, GYPC, BTF3, RPS2, PMEPA1, SPG7, CREB3L2, ZFP36L1, MFHAS1, ADD3, ADAR, RPS21, PRKCB, UBR5, LRRFIP1, ANKRD37, SLC38A1, UPP1, MMP24OS, RO60, SQSTM1, TSHZ2, ZNF706, BHLHE40, SMAP2, CLDN4, RHOC, MYCBP2, GFOD1, SOD2, GBP5, PARP14, CD6, JUN, PDLIM5, IL10RA, SLC16A7, ACTB, LAIR2, ALOX5AP, BBLN, HSPB1, MT-ND4L, CD247, ARL4A, DNAJA4, KDM5B, STK17A, DNAJA1, MRPL41, RPL15, PARP1, ARPP19, PPP1R15A, TACC3, DYNLT1, HSPA1A, SFXN1, CCNG2, ARL4C, SEMA4D, CHMP7, MRPL18, GNPTAB, CHD4, RGS10, HLA-DQA1, CCDC107, TPI1, MAP3K8, CD83, MARCKSL1, RPLP1, IGFBP7, APOBEC3C, HSP90B1, CD79A, IKZF1, EGR1, PMAIP1, RPL34, EIF1AX, SNX9, SLC25A5, DENND2D, ANXA1, RPS3, TXN, HLA-DPA1, CHI3L2, KDM6B, GNAI2, MIF, RPL4, RPSA, CD69, LIMD2, SYNE2, BATF, KLF12, MAFF, NT5C3A, ZDBF2, STAT3, HTATIP2, SMDT1, MT-ND2, BTG3, RPL35A, SRI, BOD1L1, SMS, CD84, RAPGEF6, ITGB2, PTPRC, KLF6, IGFBP4, CYB5A, LSM14A, C12orf75, RAN, SEPTIN9, CTSD, IER2, CTLA4, BIRC3, ACTN1, CAST, FGFR1, MGP, ZMYM2, TOX2, BEX3, MAST4, CD55, PHLDA1, LAPTM5, HDAC7, PPP3CA, CTSC, IRAG2, ATP5F1A, CLPTM1L, S100A10, TMSB4X, NUCB2, GNAS, UQCRC2, ERBIN, HSP90AA1, ARHGAP15, PPHLN1, EMP3, SAMSN1, RAP1A, MT1E, PCSK7, EML4, CCND3, SPARCL1, PAXX, GNG10, NEU1, SLC25A37, CTNNAL1, UQCRFS1, CEP128, TUT4, FNBP1, KLK3, GIMAP4, TUBA1C, CLEC2B, IL32, NKG7, MT-ND3, NR4A1, MT1X, MT-CO2, PDE4B, GMFG, GADD45B, ETV6, TOB1, CORO1B, PDCD1, ARF4, B2M, MCUB, LEF1, PLAC8, RPS23, IFITM2, IRF9, TMEM243, YWHAE, TMEM205, AGTRAP, RPS18, JARID2, S100A4, RPS25, RPS14, SLC20A1, IFNG, DUSP2, IRS2, FTH1, S100A6, HSPE1, KPNB1, PTMS, NCOR2, KIAA0319L, GCC2, PLCL2, ARAP2, CCL20, ARHGAP45, NAMPT, LARP1, ABHD17A, LITAF, SERTAD1, AHI1, GBP4, APOE, POU2AF1, CCL5, ATOX1, KPNA2, SLPI, SESN3, PCBD1, LCK, TRABD2A, NAA50, MAP4, IFI6, TMEM87A, SSR2, PERP, ZNF410, ARPC1B, ATXN7, FOS, GPR18, BICDL1, CD96, MBP, LTB, SDC4, RGS2, CST7, IRF2BP2, FAM107B, IFI27L2, CD37, LAG3, PRKCH, FAM53C, SMCO4, MAF, HLA-E, YBX3, TP53INP1, AKAP13, COX7C, WIPF1, LBH, MBNL1, ISG20, LGALS1, FYN, LGALS3, RPL27, RPS27L, MGST3, NAB1, ZNF721, SRGN, KLRB1, JAK1, ATM, DYNLL1, RPL18A, CLINT1, NAP1L4, RPS26, HSPH1, ARMH1, SH3KBP1, PDCL3, DOK2, MT-CO3, HLA-DPB1, SLA, N4BP2L1, TNFRSF25, CEBPA, GLRX, CITED2, UBC, RTKN2, TOX, NFATC1, POLR2J3, NRIP1, USF2, RPL37A, ORMDL3, EIF4B, ROCK1, CD48, FOSL2, RPL30, ARRDC3, CXCR6, EEF1A1, CCL4, METRNL, KAT6B, MT-CYB, XRCC6, APBA2, MT-ND6, ESYT2, TMEM123, PPP1CC, CD52, PITPNC1, MT-ND5, RPL11, DCXR, GIMAP5, FRMD4B, ISG15, CTSZ, CACYBP, RPL37, GPR183, ADIRF, HDDC2, RPL5, ICA1, MT-ND1, TAGLN2, RPS29, YPEL5, TNFAIP8, TCP11L2, ACTR3, ARHGDIB, MARCHF6, ENO1, PARK7, GSN, SOCS1, SCGB3A1, ADSL, CD9, SRSF7, TNFRSF9, RPL39, BAG3, GNG4, TIAM1, RPS4X, RIPOR2, CNOT6L, ANKRD12, MIS18BP1, ID1, ANKRD44, SYNGR2, SLC9A9, DNAJB4, PRDM1, ZNF331, RPL32, MAL, PASK, ACSL3, TM4SF1, CHMP5, TWF2, KRT8, FABP5, S100A11, RPS6, PIK3IP1, RPS15A, CAPG, RNMT, REXO2, NOSIP, POLR2L, SPOCK2, DNAJC21, TRIM8, ZNRF1, ETS1, GIMAP7, CD40LG, HSPA8, MED21, TCP1, DDX5, WDR74, HBB, FTL, S100A9, CD200, RGCC, YTHDC1, WDR1, CAPZB, IFNAR2, CDKN1A, RPL22, TNFRSF4, GPRIN3, PLAAT4, ACTG1, CCNI, TMEM131L, SLC1A5, CD63, HNRNPAB, NOP53, PTP4A2, GK, KSR2, MT2A, CXCR5, CD28, CEBPD, ITPKB, IRF1, NR4A2, IL6ST, HPCAL1, CELF2, CST3, ITM2A, RPS12, LDHB, IL16, MRPL33, SEPTIN6, UBA52, CD4, SELENOK, IL6R, FYB1, ORMDL1, NPDC1, PTGES3, PRDX5, PRMT2, KLF3, LMNA, GBP1, CLN8, IER5, INPP4B, ACP3, NACA, TUT7, TKT, EIF3F, CFAP20, RPL19, GSTP1, IKZF3, BST2, FZD3, TRAM1, DGKA, A2M, SUN2, ACTN4, PTTG1, NDUFB7, NAF1, OTUD1, RAB27A, ARFGAP3, RPL13, HEBP2, NUCKS1, CD38, PIK3R1, FNIP1, TCEAL4, SELENOM, CSRP1, UBB, EEF1D, RETREG1, PRDX1, RPS5, TGS1, GLO1, ID2, APOBEC3G, HDLBP, DNAJC15, HLA-DRA, IER3, BNIP3, SMC4, ABHD5, THADA, NDRG1, TCF7, CARD16, RPS13, TNFSF10, PLA2G2A, CD3D, VMP1, SF1, IFITM3, CTNNB1, MAGEH1, STK39, HMGCS1, KDELR2, ITM2C, NUDT4, TERF2IP, H2AJ, RPS16, ZFP36L2, UGP2, H2AZ1, RPL36A, GPSM3, HES1, SATB1, HIF1A, TUBA1A, HMGA1, CD74, NPC2, IKZF2, GZMM, LFNG, CHD1, SERPINB9, SPN, RBM38, CCL4L2, EIF2S3, HBA2, TNFRSF18, EEF1B2, ST8SIA1, NR3C1, HSPD1, TRIB1, RGS16, BACH2, S100A8, FXYD5, ZFP36, SIAH2, PNKD, PRKCA, ZFAND2A, TOPORS, RNASET2, LDLR, FKBP4, ABLIM1, IL2RA, BAX, TRAF3IP3, ATF3, HNRNPA1, COX17, ASAP1, FCMR, CTSA, H3-3A, EEF1G, ATOSA, ICOS, CISD3, LY6E, ASAH1, FOSB, CUL3, ANXA2, CDKN1B, RPS9, GIMAP1, PDE4D, LGMN, GLIPR2, SLC25A45, NFKBIZ, HERPUD1, CHCHD10, SSH2, PPP2R5C, TMEM70, GADD45G, ZAP70, CSK, RABAC1, ARID4B, DTHD1, UBE2S, MPC2, USP36, PRPF38B, KLK2, BRI3, RPL6, RPL9, MT-ATP6, SOX4, RPL10, LNPEP, FOXP3, STAM, CYTH1, RHOB, SH2D1A, SAT1, EIF3E, CXCR3, TXNIP, BTG1, RAC2, APOL6, ITGA4, PGAP1, ZBTB10, REEP5, ANP32B, IFITM1, NIBAN1, ZBTB20, PTPN11, ANXA5, COX4I1, CPM, PABPC1, PHPT1, CFLAR, PPDPF, PTPN2, DUSP1, ARPC2, RUNX3, EIF3D, GLCCI1, IL2RB, KRT10, KRT18, SINHCAF, NMB, DNAJB1, HSPA1B, RNF19A, TUBB4B
